Paper: PMC11142752
Source: Rummagene, which extracts columns of genes from supplementary tables. Genes are given as human symbols even where the study used another organism, and not in the table's order.

Column: jci-134-173789-s102.xlsx-Table_5-Unnamed_1
Genes (162): ABI1, ABI2, ACIN1, ACTN1, ADGRB2, ADORA1, AGAP3, ANK2, AP1B1, ARHGEF10L, ARL4A, ASAP2, ASCC1, ATG13, ATP2B1, BANF1, BIN1, BRD9, C2orf42, CALD1, CARM1, CCDC120, CCNL1, CD320, CD46, CEP170, CERCAM, CERS5, CHD3, CLASP2, CLIP2, CLTC, COPS7B, CPNE1, CSNK1D, CTNND1, DCTN1, DDHD1, DENND10, DGUOK, DLG4, DNM1L, DOCK10, DST, DTYMK, EPB41L1, FADS3, FAM168A, FAM204A, FBXO25, FBXO38, FBXW11, FERMT2, FEZ2, FGFR1, FYN, G3BP2, GBA2, GMPPA, GRIK2, GTF2I, GUK1, HIRIP3, HM13, HNRNPH1, INTS10, IPO9, JAKMIP2, KANSL3, KIF2A, LAMP2, LAS1L, LDB2, LETMD1, MAGED4, MAGI2, MAP3K4, MAP4, MAP4K4, MAPK8, MAPK8IP3, MARK2, MARK3, MEAF6, MEF2C, MGAT1, MPRIP, MPZL1, MTRR, MTSS1, MTSS2, NASP, NCAM1, NDE1, NDRG2, NEO1, NME4, NPIPA1, NRCAM, PACSIN2, PCBP2, PCBP4, PFDN5, PHLDB1, PI4KB, PICALM, PKM, PKP4, POMGNT1, PPFIA1, PPHLN1, PPP3CA, PPP3CC, PPP4R1, PRPF3, PRRT2, PTPRF, PUM2, R3HDM1, RAPGEF1, REPS1, RPAIN, RPN2, RTN4, RUBCN, RWDD1, SCARB1, SCO2, SEC31A, SERP2, SHF, SMARCC2, SMG7, SREBF1, SRSF5, SS18, STAG2, STAU1, SYNC, SYNGAP1, TACC2, TAF6, TCEA1, TCF12, THBS3, TIMM17B, TJP2, TLCD5, TMEM178A, TMX2, TPD52L2, TPM1, TPM3, UBP1, USP5, VEGFA, WARS1, WASHC2C, YY1AP1, ZBED11, ZFYVE21, ZMYND8

Column: jci-134-173789-s102.xlsx-Table_6-Unnamed_1
Genes (24): CARM1, CEP170, CERS5, DDHD1, FBXO38, HM13, MAP4K4, MAPK8IP3, MARK3, MPZL1, MTSS2, PACSIN2, PICALM, PKP4, PTPRF, R3HDM1, RTN4, SCARB1, SYNGAP1, TJP2, TPD52L2, USP5, WASHC2C, ZMYND8

Column: jci-134-173789-s102.xlsx-Table_6-Unnamed_4
Genes (35): ABI1, BRD9, CHD3, CLIP2, CLTC, CTNND1, DDHD1, DNM1L, DST, EPB41L1, FBXO25, FGFR1, FYN, JAKMIP2, LETMD1, MAGI2, MAP4K4, MARK3, PKP4, PPHLN1, PRRT2, R3HDM1, RPN2, RTN4, RUBCN, RWDD1, SCARB1, SERP2, SMG7, TACC2, TAF6, TLCD5, TPM1, USP5, ZFYVE21

Column: jci-134-173789-s102.xlsx-Table_6-Unnamed_7
Genes (21): CARM1, CERS5, CLIP2, CSNK1D, CTNND1, FAM204A, FBXW11, HM13, KANSL3, LETMD1, MAGI2, MPZL1, MTSS1, NDE1, PKM, PTPRF, PUM2, SMG7, SRSF5, TAF6, ZMYND8

Column: jci-134-173789-s102.xlsx-Table_8-Supplemental_Table_8_Primer_list
Genes (23): ACTB, ATG13, ATRX, CARM1, CERS5, CSNK1D, FEZ2, FYN, IDH1, MARK3, MPZL1, MTAP, NES, PAX6, PKM, POU5F1, PTBP1, PTPRF, PUM2, TERT, TJP2, TPM1, USP5

Column: jci-134-173789-s103.xlsx-Figure_1F-gene
Genes (37): ALDH1L1, ASCL1, CDH1, CDH2, CLDN11, CSPG4, DCX, DLG4, EOMES, FABP7, GFAP, GLUL, HES1, HES3, HES5, MAP2, MBP, MICALL2, MOG, NES, NEUROD1, NOTCH1, OLIG1, OLIG2, PAX6, PCMT1, PDGFRA, RBFOX3, S100B, SLC1A2, SLC1A3, SOX2, SYP, TBR1, TNNC1, TUBB3, VIM

Column: jci-134-173789-s103.xlsx-Figure_5H-gene_name
Genes (1686): A2M, ABCB1, ABCB4, ABCC3, ABCC8, ABCD2, ABHD14A-ACY1, ABLIM2, ABLIM3, ABTB3, ACADL, ACKR3, ACSL4, ACSL6, ACTA1, ACTA2, ACTG2, ACTL6B, ACTR3C, ADAM12, ADAM19, ADAM22, ADAM29, ADAMTS15, ADAMTS18, ADAMTS4, ADAMTS5, ADAMTS7, ADARB2, ADCY8, ADCYAP1, ADGRB3, ADGRD1, ADGRL4, ADM, ADM2, ADM5, ADRA1B, ADRA2A, ADRA2B, AEN, AGBL4, AGMO, AGT, AGTRAP, AHNAK2, AIFM3, AJUBA, AK5, AKAP19, ALCAM, ALDH1A1, ALDOC, ALOX12B, ALPK1, ALPK2, ALPL, AMER2, AMER3, AMZ1, ANGPTL1, ANK3, ANKRD18B, ANKRD24, ANKRD29, ANKRD34C, ANKRD53, ANKRD55, ANKS1B, ANLN, ANO1, ANO2, ANO3, ANO4, ANO5, ANTXR2, ANXA2, APBA1, APOBEC3B, APOBEC3C, APOBEC3G, APOE, APOL1, APOL3, APOL4, APOL6, AQP3, ARAP3, ARHGAP10, ARHGAP11A, ARHGAP11B, ARHGAP19, ARHGAP20, ARHGAP25, ARHGAP36, ARHGEF19, ARHGEF2, ARHGEF39, ARHGEF9, ARID5A, ARPC1B, ARPP21, ARSI, ARSJ, ART3, ARX, ASAH2B, ASB16, ASCL5, ASF1B, ASIC2, ASIP, ASPM, ASTN1, ASTN2, ATAD2, ATF5, ATP10A, ATP12A, ATP1B1, ATP2B2, ATP2B3, ATP5MC3, ATP8A1, ATP8A2, ATP8B4, AURKA, AURKB, B3GAT2, B3GNT4, B4GALNT3, BACE2, BAIAP3, BARD1, BATF2, BATF3, BAZ1A, BCL11A, BCL11B, BCL2L12, BEND4, BEND6, BEX5, BICC1, BIRC3, BIRC5, BMP1, BMP2, BOC, BRCA1, BRCA2, BRINP1, BRINP2, BRINP3, BRIP1, BRS3, BSN, BST2, BTBD16, BTBD19, BTBD8, BTN1A1, BUB1, BUB1B, C11orf87, C18orf54, C1QL2, C1QL3, C1QTNF6, C1QTNF8, C1RL, C1orf94, C20orf202, C21orf58, C22orf31, C4BPA, C6orf141, C8orf34, CA10, CA4, CA8, CACNA1A, CACNA1D, CACNA1E, CACNA1I, CACNA2D1, CACNA2D3, CACNG2, CACNG3, CADM2, CADM3, CALB1, CALM2, CALN1, CALY, CAMK1G, CAMK2B, CAMK2G, CAMK2N1, CAMKV, CAMTA1, CAPG, CARMIL2, CASP4, CASP6, CASP7, CAVIN1, CBX2, CBX7, CCDC102A, CCDC150, CCDC152, CCDC8, CCDC85A, CCKAR, CCKBR, CCM2L, CCN6, CCNA2, CCNB2, CCNJL, CCSER1, CD163, CD163L1, CD247, CD37, CD38, CD55, CD70, CD8B, CDC20, CDC25C, CDC45, CDC6, CDCA2, CDCA3, CDCA4, CDCA5, CDCA7L, CDCA8, CDCP1, CDH13, CDH18, CDH22, CDH8, CDH9, CDK1, CDK2, CDK6, CDKL2, CDKL5, CDKN1A, CDKN2A, CDS1, CDX1, CDYL2, CEACAM1, CEBPB, CELF4, CEMIP2, CENPA, CENPE, CENPF, CENPI, CENPK, CENPN, CENPU, CEP152, CEP290, CEP55, CERKL, CES5A, CETP, CFAP100, CFAP107, CFAP300, CFAP46, CFAP74, CFC1, CFD, CFI, CFLAR, CFTR, CHAF1A, CHCHD2, CHEK2, CHGB, CHL1, CHODL, CHRM2, CHRNA4, CHST13, CHST14, CHST3, CHSY1, CIMAP3, CISD1, CISH, CKAP2L, CKMT1A, CKMT1B, CLCNKB, CLDN19, CLEC2B, CLEC2L, CLIC5, CLRN1, CLSPN, CLSTN2, CLVS1, CLVS2, CMKLR1, CMTM3, CMTM7, CNKSR2, CNN2, CNNM1, CNPY1, CNRIP1, CNTN1, CNTN4, CNTN5, CNTN6, CNTNAP2, CNTNAP4, CNTNAP5, COL12A1, COL14A1, COL23A1, COL27A1, COL28A1, COL4A1, COL4A2, COL5A2, COL6A1, COL6A2, COL6A3, COMT, CPA4, CPEB1, CPEB2, CPEB3, CPEB4, CPED1, CPNE6, CPNE9, CPXM1, CRACDL, CRACR2A, CREB3L1, CREB3L2, CREB3L4, CREG2, CRHR2, CRYBB1, CRYBB2, CRYBG2, CSMD1, CSMD2, CSMD3, CSNK1A1L, CSRNP3, CTDSP1, CTNNA2, CTSC, CTSO, CTSV, CTTNBP2, CTXN2, CXCL11, CYP1B1, CYP24A1, CYP2C8, CYP4A11, CYP4A22, CYP4F12, CYP4X1, CYYR1, DACH2, DCAF12L2, DDB2, DDC, DDIAS, DDX60, DDX60L, DECR1, DEGS2, DEPDC1, DERL3, DES, DGAT2, DGKB, DGKG, DIAPH3, DIO3, DKKL1, DLG2, DLGAP1, DLGAP2, DLGAP3, DLGAP5, DLL1, DLX5, DLX6, DMKN, DMRT2, DMTN, DNAAF1, DNAH5, DNAJA4, DNAJC6, DNER, DNM3, DOC2A, DOCK3, DOCK5, DPP10, DPP4, DPP6, DPPA2, DPPA4, DRAM1, DRC5, DRD2, DRD3, DRD5, DSCAM, DSCAML1, DSE, DTL, DTX3L, DUSP2, DUSP6, DYNC1I1, E2F1, E2F2, E2F7, E2F8, EBF2, ECM1, EDA2R, EDIL3, EFCC1, EFEMP1, EFEMP2, EFHD1, EFNA4, EFNB1, EGFR, EGR1, EGR2, EHBP1L1, EHD2, EHD4, EIF4E1B, EIF4EBP1, EIF5AL1, ELAVL2, ELAVL4, ELF4, ELFN2, ELK3, ELOVL3, ELOVL4, ELOVL7, EME1, EMILIN1, EMILIN2, EMP1, EMP2, ENOSF1, ENPP5, ENTPD3, EPB41L4B, EPCAM, EPHA10, EPHA2, EPHA3, EPHA6, EPHA8, EPHB4, EPHX3, EPSTI1, ERAP2, ERBB4, ERC2, ERCC6L, ERG, ERICH3, ERICH5, ERMN, ERP27, ERVMER34-1, ESCO2, ESPL1, ESRP1, ESRRG, ESYT3, ETNPPL, ETS1, ETV1, ETV4, ETV5, ETV7, EVA1A, EVA1B, EVX1, EXO1, F2RL2, FABP5, FABP6, FADS6, FAIM2, FAM111A, FAM111B, FAM114A1, FAM133A, FAM135B, FAM184B, FAM78B, FAM9C, FANCD2, FANCI, FAS, FBLIM1, FBLN1, FBLN2, FBN2, FBXL16, FBXO2, FBXO27, FBXO33, FCGR2A, FCGRT, FCMR, FES, FEZF2, FGF12, FGF13, FGF14, FGF16, FGF22, FGFRL1, FGL2, FHL2, FHOD1, FKBP10, FKBP5, FLI1, FLNA, FLT3, FMNL3, FN1, FNDC9, FOSL1, FOXA2, FOXG1, FOXL2, FOXL2NB, FOXM1, FOXN4, FOXP2, FREM2, FREM3, FRMD5, FRMD8, FRMPD1, FRMPD4, FRRS1L, FSTL1, FTCD, FUT1, FUT9, FXYD5, FYB2, FZD1, FZD10, FZD6, FZD7, G0S2, GABBR2, GABRA1, GABRA2, GABRA3, GABRA4, GABRA5, GABRB1, GABRB2, GABRB3, GABRG1, GABRG2, GAD2, GAL3ST1, GAL3ST4, GALNT13, GALNT15, GALNT4, GALNT9, GARNL3, GAS1, GAS2L3, GBP1, GBP2, GBP3, GBP4, GBP5, GDA, GDAP1L1, GDF15, GDF3, GDF6, GFOD1, GGACT, GHR, GHRHR, GINS2, GINS4, GIPC2, GJB6, GJB7, GJC1, GJD2, GJD3, GLB1L3, GLI2, GLI3, GLRA1, GLRA2, GLRA3, GLRB, GLUD2, GNAO1, GNG11, GNG3, GOLT1A, GPC4, GPC5, GPR12, GPR139, GPR150, GPR21, GPR22, GPR26, GPR52, GPR61, GPR75, GPR85, GPR88, GPRIN3, GPX7, GPX8, GREM1, GREM2, GRIA1, GRIA2, GRIA3, GRIA4, GRIK1, GRIK2, GRIK3, GRIN1, GRIN2A, GRM1, GRM4, GRM5, GRM7, GRM8, GSDMD, GSG1L, GTSE1, GUCA1A, GUCY1A1, GUCY1B1, GUCY2D, GYPC, H2AC20, H2BC13, H2BC15, H2BC26, H2BC9, H3C10, H4C16, H6PD, HAPLN2, HAPLN3, HAS1, HAS2, HASPIN, HAUS8, HBE1, HBQ1, HCK, HCN1, HCRTR2, HELZ2, HFE, HHEX, HIVEP2, HJURP, HLA-A, HLA-B, HLA-C, HLA-DMB, HLF, HLX, HMG20B, HMGB2, HMGCLL1, HMMR, HOGA1, HOMER3, HOOK1, HP, HPCA, HPCAL4, HPGD, HPR, HPRT1, HRCT1, HRH3, HS3ST2, HS3ST3A1, HS3ST3B1, HSF4, HSPA2, HSPG2, HTR1B, HTR1D, HTR2C, HTR5A, HTR7, HYAL2, IDO1, IER2, IFI16, IFI27, IFI35, IFITM1, IFITM10, IFITM3, IGF2BP1, IGF2BP2, IGFBP2, IGFBP3, IGFBP5, IGIP, IGSF1, IGSF10, IGSF21, IKBKE, IL10RA, IL15RA, IL17RA, IL1R1, IL1RAPL1, IL1RAPL2, IL31RA, IL33, IL4I1, IL4R, IMPA2, INPP5F, IP6K3, IQGAP3, IRF1, IRF5, IRF7, IRF8, IRX1, ISG20, ISL1, ISM1, ITGA1, ITGA10, ITGA4, ITGA5, ITGA7, ITGB1, ITGB5, ITPRIP, JAKMIP1, JAKMIP3, JPH3, KANK2, KCNA1, KCNA2, KCNA3, KCNA4, KCNA5, KCNAB1, KCNB1, KCNB2, KCNC1, KCNC2, KCNC4, KCNE4, KCNG3, KCNH3, KCNH5, KCNH7, KCNJ12, KCNJ2, KCNJ3, KCNJ9, KCNK1, KCNK12, KCNK13, KCNK16, KCNK9, KCNMA1, KCNN2, KCNQ3, KCNQ5, KCNRG, KCNS2, KCNT1, KCNV1, KCTD16, KCTD4, KDELR3, KHDRBS2, KIAA0319, KIAA1549L, KIF11, KIF14, KIF15, KIF18A, KIF18B, KIF20A, KIF23, KIF24, KIF2C, KIF4A, KIF5A, KISS1R, KIT, KLF14, KLF8, KLF9, KLHL1, KLHL13, KLHL32, KNCN, KNL1, KNTC1, KRT19, KRT222, KRTCAP3, KSR2, KY, LAG3, LAMA2, LAMA4, LAMB2, LAMC1, LAMC3, LANCL3, LCNL1, LDHD, LDLRAP1, LEF1, LENG9, LFNG, LGALS1, LGALS3, LGALS9, LGI1, LGI3, LHCGR, LHFPL1, LHFPL5, LHFPL6, LHX2, LIF, LIMD2, LIMS1, LINGO4, LIPG, LKAAEAR1, LMNA, LMNB1, LMNTD2, LMOD1, LMTK1, LONRF3, LOXL2, LPAR6, LRIG3, LRP1B, LRRC2, LRRC31, LRRC3B, LRRK1, LRRTM4, LRTM2, LSP1, LUM, LUZP2, LXN, LY96, LYPD5, LZTS1, M1AP, MACROD2, MAFB, MAL2, MAN1C1, MAN2B1, MANF, MAOA, MAP2K4, MAP3K21, MAPKAPK2, MARVELD1, MATK, MBNL1, MBNL2, MBOAT1, MBOAT4, MBP, MCF2, MCM10, MCM5, MCM8, MCMDC2, MCTP1, MCUB, MDFI, MDGA2, MDK, MECOM, MED31, MEF2C, MEI4, MEIS2, MELK, MEOX1, MEOX2, MESP2, MEST, MGAT4C, MGMT, MILR1, MINAR1, MINDY4B, MIS18BP1, MIXL1, MKI67, MLKL, MLPH, MMD2, MMP14, MMP28, MOXD1, MPP7, MRAP2, MRC2, MRO, MS4A7, MT-ND1, MT1E, MT3, MTFR2, MTMR7, MTNR1A, MTURN, MX1, MX2, MXD3, MXRA5, MYBL2, MYBPC1, MYD88, MYH9, MYL12A, MYL9, MYO1E, MYO9B, MYRIP, MYT1L, NAB2, NAP1L2, NAP1L3, NAP1L5, NAPB, NBEA, NBPF10, NCAN, NCAPD2, NCAPG, NCAPH, NCEH1, NCF2, NCKAP1L, NCOA7, NDC80, NDE1, NDRG2, NEBL, NECAB2, NEDD9, NEFH, NEGR1, NEIL3, NEK2, NEK6, NEK9, NELL1, NEMP1, NES, NEUROD6, NFASC, NFATC1, NFKB2, NFKBIZ, NGB, NHLH2, NIBAN2, NID1, NIPAL3, NKAIN2, NKX2-1, NKX6-3, NLRC5, NMI, NMRK2, NNMT, NOD1, NODAL, NOG, NOL4, NOTCH1, NOTCH3, NOVA1, NPAS4, NPFFR1, NPPB, NPPC, NPR1, NPR3, NPTN, NPTX1, NPY2R, NR3C2, NR4A2, NRG1, NRG2, NRIP3, NRN1, NRROS, NRSN1, NRXN1, NRXN3, NSF, NSG2, NT5C1A, NTM, NTSR2, NUF2, NUSAP1, NYAP2, OAF, OAS1, OAS2, OAS3, OCSTAMP, ODAPH, OIP5, OLFM1, OLFM3, OLFM4, OLFML1, OLFML2B, OLFML3, OLIG3, OMG, ONECUT3, OPRM1, OR2L13, OR2T33, OR2W3, ORC1, OSMR, OTC, OTOF, OTX2, P2RX5, P3H1, P4HB, PABPC1L2A, PABPC1L2B, PABPC4L, PACSIN1, PAK5, PALM2AKAP2, PANX2, PAPPA, PAQR9, PARP10, PARP14, PARP6, PARVG, PAX8, PBK, PCBP3, PCDH11X, PCDH11Y, PCDH17, PCDH9, PCDHA5, PCDHGB7, PCLAF, PCLO, PCP4, PCP4L1, PCSK2, PDCD10, PDE1B, PDE2A, PDGFRL, PDIA4, PDIA5, PDK4, PDLIM4, PDLIM7, PDZD9, PEG3, PEX5L, PGAP4, PGBDF, PGGHG, PHACTR3, PHF19, PHLDB2, PHYHIP, PID1, PIF1, PIK3AP1, PIK3IP1, PIK3R6, PIMREG, PIP5K1B, PIP5KL1, PIRT, PKD1L1, PKDCC, PKMYT1, PKN3, PLA1A, PLA2G4A, PLAT, PLAUR, PLCB3, PLCH2, PLCXD3, PLD5, PLEKHA4, PLEKHF1, PLEKHG2, PLEKHG4, PLEKHG4B, PLEKHS1, PLG, PLIN3, PLK1, PLK5, PLOD3, PLP1, PLPP4, PLPPR1, PLPPR4, PLXNA4, PMAIP1, PNMA3, PNMA5, PNMT, POLA2, POLD1, POLQ, POU3F1, POU6F2, PPARGC1A, PPFIA2, PPIC, PPM1N, PPP1R16B, PPP1R1A, PPP1R3B, PPP2R2B, PPP2R2C, PPP3CA, PPP3CB, PPP3R1, PPP4R4, PRDM6, PREPL, PRKACB, PRKAG2, PRKCB, PRKCQ, PRKD2, PRKG2, PRMT8, PROC, PRODH, PROM1, PRR11, PRRT4, PRSS37, PSD2, PSRC1, PTBP1, PTBP2, PTCHD1, PTPRB, PTPRN2, PTPRR, PTPRT, PTTG1, PURA, PXDN, PYCR1, RAB13, RAB20, RAB26, RAB27B, RAB32, RAB34, RAB38, RAB3B, RAB3C, RAB42, RAB6B, RAB6C, RAD51, RAD51AP1, RAD54L, RADX, RAG1, RAI14, RANBP3L, RAP1GAP, RAPGEF4, RASAL1, RASAL3, RASGEF1A, RASGEF1B, RASGRF1, RASGRP2, RASL10A, RASSF5, RBFOX1, RBM11, RBM43, RBP4, RBPMS, RBPMS2, RC3H2, RCAN2, RCAN3, RCC2, REEP4, RELN, REM1, REPS2, RERG, RESP18, REST, RET, RFPL2, RGN, RGS16, RGS6, RGS7, RGS7BP, RGS9, RHBDF2, RHBDL1, RHOBTB3, RHOJ, RHPN2, RIBC2, RIIAD1, RIMBP2, RIMS1, RIMS2, RIN1, RIPOR3, RIPPLY2, RIT2, RMI2, RNF128, RNF135, RNF144B, ROPN1B, ROPN1L, RRAGB, RRBP1, RREB1, RRM2, RS1, RSPH1, RSPO2, RSPO4, RTBDN, RTKN2, RTL9, RTN1, RTN4RL1, RTP1, RTP4, RUBCNL, RUNDC3B, RUNX1, RYR2, S100A11, S100A6, S1PR3, SACK1E, SALL4, SAMD12, SAMD9, SAMD9L, SAXO5, SBNO2, SCG2, SCN1B, SCN2A, SCN2B, SCN3B, SCN8A, SCTR, SDF2L1, SDR16C5, SEC24D, SELENOV, SERINC2, SERPINB8, SERPINC1, SERPIND1, SERPINE1, SERPINH1, SERPINI1, SERTAD3, SERTM1, SFRP5, SFTPC, SFTPD, SGCA, SGCZ, SGIP1, SGO1, SGSM1, SH2B3, SH2D5, SH3BP4, SH3GL2, SH3GL3, SHC1, SHCBP1, SHH, SHISA7, SHISA9, SHKBP1, SHMT2, SI, SIGLEC10, SINHCAF, SIX2, SIX3, SIX5, SKA1, SKA3, SLC12A1, SLC12A5, SLC12A7, SLC15A3, SLC16A13, SLC17A6, SLC17A8, SLC18A1, SLC19A3, SLC1A1, SLC1A5, SLC1A6, SLC22A6, SLC24A2, SLC24A3, SLC25A27, SLC25A48, SLC26A8, SLC27A2, SLC2A13, SLC2A4RG, SLC30A10, SLC30A8, SLC34A2, SLC35D2, SLC35D3, SLC35F3, SLC35F4, SLC39A5, SLC43A3, SLC4A10, SLC52A3, SLC60A1, SLC6A1, SLC6A15, SLC6A16, SLC6A5, SLC6A7, SLC7A14, SLC7A2, SLC7A4, SLC8A1, SLC8A2, SLC8A3, SLC9A2, SLC9A6, SLCO2B1, SLCO6A1, SLFN11, SLFN12, SLFN13, SLITRK1, SLITRK2, SLITRK3, SLITRK4, SMC4, SMKR1, SMO, SMTN, SMTNL2, SNAI2, SNAP25, SNAP91, SNCA, SNCB, SNCG, SNED1, SNX15, SNX31, SOCS1, SOCS2, SORL1, SOWAHA, SOWAHB, SP100, SP110, SP140L, SP6, SP9, SPAG5, SPARCL1, SPC24, SPC25, SPHKAP, SPINK2, SPINT2, SPMIP6, SPOCD1, SPOCK3, SPON2, SPRY1, SPRY2, SPRY4, SPTBN4, SPTSSB, SRCIN1, SRPX2, SRRM4, SST, SSTR1, SSTR3, ST8SIA3, ST8SIA6, STAC, STAR, STEAP1B, STIL, STMND1, STRC, STXBP5L, STXBP6, STYK1, SUCLG2, SULT4A1, SV2B, SV2C, SVOP, SYBU, SYDE1, SYN3, SYNDIG1, SYNDIG1L, SYNGR3, SYNJ2, SYP, SYT1, SYT13, SYT15, SYT16, SYT4, SYT7, SYT8, SYT9, TAC1, TAC3, TACC3, TACR1, TAFA1, TAFA2, TAFA5, TAGLN2, TAMALIN, TBC1D30, TBX2, TBX21, TBXA2R, TCAF2, TCEAL2, TCF19, TCF3, TCIM, TDRD6, TEAD2, TEAD3, TEAD4, TEK, TENM1, TENM2, TERT, TES, TESMIN, TEX12, TEX26, TFPI2, TGFB1, TGFB1I1, TGFBR2, TGFBR3L, TGIF1, TGIF2, TGM2, THRA, THSD1, TIE1, TIGIT, TIMP1, TIPE3, TK1, TLCD4, TLR10, TMCC3, TMEM108, TMEM130, TMEM144, TMEM145, TMEM151A, TMEM158, TMEM176A, TMEM176B, TMEM196, TMEM233, TMEM255A, TMEM35A, TMEM52, TMEM74, TMEM74B, TMEM82, TMEM98, TMT1B, TNC, TNFAIP6, TNFRSF10B, TNFRSF10C, TNFRSF10D, TNFRSF11B, TNFRSF12A, TNFRSF14, TNFRSF19, TNFRSF1A, TNFRSF1B, TNFSF9, TNNI3, TNNI3K, TOP2A, TP53, TP53I13, TP53I3, TPK1, TPM2, TPM4, TPPP, TPST2, TPX2, TRAIP, TRAM2, TRHR, TRIM21, TRIM22, TRIM34, TRIM38, TRIM5, TRIM56, TRIM58, TRIM59, TRIM7, TRIOBP, TRIP10, TROAP, TRPC5, TRPM3, TSHR, TSKU, TSPAN1, TSPAN2, TSPAN7, TTC22, TTC9B, TTF2, TTK, TTPA, TUBA4A, TUBB6, TULP2, TWIST1, TYMS, UACA, UBA7, UBASH3A, UBE2B, UBE2C, UBQLNL, ULBP1, UNC5A, UNC5B, UNC80, UNC93B1, UPP2, USP44, UTY, VAMP1, VAMP5, VASN, VAT1L, VIM, VSNL1, VSTM1, VSTM2A, VSTM2B, VSX1, VSX2, VWC2L, WDR62, WDR93, WFDC1, WIPF1, WNT2, WSCD2, WWTR1, XAF1, XDH, XK, XKR4, XRCC2, XYLT1, YBX3, YPEL3, YWHAH, ZBTB42, ZC3H12A, ZCCHC12, ZDHHC11B, ZDHHC19, ZDHHC22, ZFYVE28, ZNF385B, ZNF483, ZNF540, ZNF556, ZNF630, ZNF69, ZNF804B, ZWINT, ZYX

Column: jci-134-173789-s103.xlsx-Figure_8B-gene; jci-134-173789-s103.xlsx-Figure_S6G-gene; jci-134-173789-s103.xlsx-Figure_S6I-gene
Genes (29): CELF2, CELF3, CELF4, CELF5, CPSF4, CSTF2T, DDX20, DDX39A, ELAVL2, FXR2, KHDRBS2, MAGOH, MBNL3, PRPF31, PTBP1, RBFOX1, RBFOX3, RBM11, SF3A3, SLU7, SNRNP40, SNRPB, SNRPC, SNRPD2, SNRPN, SNU13, SRRM4, SRSF9, U2AF2
